Paper: PMC8397447
Gene lists read by software from the paper's tables and supplementary files (Rummagene). Names were converted to human gene symbols, whatever the organism studied; row order is not kept.

Column: Data_Sheet_1.docx-1-Antibody1
Caption: were the same as previously described by our group (Chen et al., 2019). Primers (**Supplementary Table 1**)  Click here for additional data file
Genes (12): ACTB GPX1 GPX3 GPX4 MAPK8 MLKL MSRB1 RIPK1 RIPK3 SELENON SELENOP SELENOW
